Source: Rummagene, which extracts columns of genes from supplementary tables. Genes are given as human symbols even where the study used another organism, and not in the table's order.

Genes (11): B3GALT6, IL10, IL1R1, IL2RB, IL33R, IL7R, KLK1, MXRA8, POR, TNFRSF14, TNFSF11
Column: v1.xml-Table_1-Protein; v1.xml-Table_2-Protein; WJO2-9999-0-s001.xlsx-S5-Unnamed_1

Genes (1708): A1BG, A2M, A2ML1, AARSD1, ABHD10, ABLIM3, ACAA1, ACADM, ACADSB, ACADVL, ACAN, ACAT1, ACAT2, ACE, ACOT13, ACOT8, ACOX1, ACP1, ACP5, ACP6, ACVRL1, ACY1, ADA, ADA2, ADAM15, ADAM23, ADAM8, ADAMTS13, ADAMTS15, ADAMTS16, ADAMTS5, ADAMTS8, ADAMTSL1, ADAMTSL2, ADGRB3, ADGRE2, ADGRE5, ADGRF5, ADGRG1, ADH1A, ADH1C, ADH4, ADH5, ADH6, ADH7, ADIPOQ, ADM, ADSS1, AFM, AFP, AGAP2, AGRN, AGRP, AGT, AGXT, AHCY, AHSG, AIF1L, AKR1A1, AKR1B1, AKR1C1, AKR7A2, AKR7A3, AKT3, ALAD, ALCAM, ALDH1A1, ALDH3A1, ALDH6A1, ALDOB, ALDOC, ALKBH3, ALPG, ALPP, AMN, AMY2A, AMY2B, ANG, ANGPT1, ANGPT2, ANGPTL1, ANGPTL2, ANGPTL3, ANGPTL7, ANKRD27, ANPEP, ANTXR2, ANXA11, ANXA2, ANXA4, ANXA5, AOC1, AOC3, AP1G2, AP2A2, APBB1IP, APCS, APMAP, APOA4, APOA5, APOB, APOBEC3G, APOC3, APOE, APOF, APOH, APOL3, APP, APRT, ARB2A, AREG, ARFIP1, ARG1, ARG2, ARHGAP45, ARHGEF25, ARPC1B, ARSA, ARSB, ARSK, ART3, ART4, ASAH2, ASF1A, ASGR1, ASL, ASPH, ASPN, ATOX1, ATP1B2, ATP5IF1, ATRN, ATXN10, ATXN3, AXIN1, AXL, AZGP1, B3GALT6, B3GLCT, B3GNT8, B4GALT1, B4GALT2, B4GALT6, B4GAT1, BAG3, BAIAP2, BANK1, BCAM, BCAN, BCAT2, BCHE, BDH2, BDNF, BET1L, BID, BIN1, BLMH, BLVRB, BMP6, BMPER, BOC, BOLA1, BOLA3, BPHL, BPI, BPIFB1, BPNT2, BRSK2, BSG, BST1, BST2, BTC, BTD, BTNL9, C1QA, C1QC, C1QTNF3, C1QTNF5, C1R, C1RL, C1S, C1orf198, C2CD2L, C3, C4BPA, C5, C6, C7, C8G, C9, CA1, CA10, CA12, CA13, CA3, CA4, CA5A, CA6, CA8, CABLES2, CADM1, CALCA, CALCB, CALCOCO1, CALCOCO2, CAMKK1, CAMP, CANT1, CAPG, CAPN2, CARD9, CASP3, CASP8, CASS4, CAT, CBLN1, CBLN4, CBR1, CBR3, CC2D1A, CCDC126, CCDC80, CCL13, CCL14, CCL15, CCL16, CCL17, CCL18, CCL2, CCL20, CCL22, CCL23, CCL24, CCL25, CCL26, CCL27, CCL3, CCL3L1, CCL4, CCL5, CCL7, CCL8, CCM2, CCN1, CCN2, CCN3, CCN4, CCNH, CCS, CD109, CD14, CD160, CD163, CD164, CD177, CD1C, CD200, CD200R1, CD207, CD209, CD22, CD244, CD274, CD276, CD28, CD300A, CD300C, CD300E, CD300LF, CD300LG, CD302, CD33, CD38, CD4, CD40, CD46, CD48, CD55, CD58, CD59, CD5L, CD6, CD63, CD68, CD69, CD7, CD72, CD74, CD79B, CD83, CD8A, CDC27, CDCP1, CDH17, CDH2, CDH5, CDH6, CDHR2, CDHR5, CDKN1A, CDNF, CDON, CEACAM5, CEACAM8, CEL, CELA2A, CELA3A, CEMIP2, CEP20, CEP43, CERT1, CES1, CES2, CES3, CETN3, CFD, CFH, CFHR2, CFHR3, CFHR4, CFHR5, CFI, CGREF1, CHAC2, CHAD, CHGA, CHGB, CHI3L1, CHIT1, CHL1, CHMP1A, CHMP2B, CHRD, CHRDL2, CHST15, CHST4, CHST9, CIAPIN1, CINP, CKAP4, CKM, CKMT2, CLEC10A, CLEC11A, CLEC12A, CLEC1A, CLEC1B, CLEC3B, CLEC4A, CLEC4C, CLEC4D, CLEC4G, CLEC6A, CLEC7A, CLIC5, CLIP2, CLN5, CLPS, CLSTN1, CLSTN2, CLUL1, CMBL, CNDP1, CNN1, CNP, CNPY4, CNRIP1, CNTFR, CNTN1, CNTN3, CNTN4, CNTN5, CNTNAP2, COCH, COL10A1, COL15A1, COL18A1, COL2A1, COL4A1, COL6A1, COL6A2, COL6A3, COL9A1, COLEC10, COLEC11, COLEC12, COMP, COMT, CPA1, CPA4, CPB1, CPB2, CPE, CPLX1, CPM, CPN2, CPNE1, CPOX, CPPED1, CPQ, CPVL, CPXM1, CPZ, CR1, CR2, CRABP2, CRACR2A, CRADD, CRAT, CREG1, CRELD1, CRELD2, CRH, CRHBP, CRIP2, CRISP2, CRLF1, CRNN, CROT, CRP, CRTAC1, CRTAM, CRYBB1, CRYGD, CRYZ, CSF1, CSF2RB, CSGALNACT2, CSRP1, CST1, CST2, CST3, CST4, CST5, CST6, CST7, CSTB, CTRB1, CTRC, CTSB, CTSC, CTSD, CTSF, CTSL, CTSO, CTSS, CTSV, CTSZ, CX3CL1, CXADR, CXCL1, CXCL10, CXCL11, CXCL12, CXCL13, CXCL14, CXCL16, CXCL5, CXCL6, CXCL8, CXCL9, CYB5D2, CYTL1, DAPP1, DARS1, DBI, DCBLD2, DCLK1, DCXR, DDC, DDT, DDX19A, DDX19B, DECR1, DECR2, DEF6, DEFA5, DEFB1, DFFA, DKK1, DKK3, DKKL1, DLD, DLK2, DLL1, DNAJB1, DNAJB11, DNAJB12, DNAJB4, DNAJB6, DNAJC10, DNAJC30, DNER, DNMBP, DNPH1, DPEP1, DPEP2, DPP4, DPP6, DPP7, DPT, DPY30, DRAXIN, DSC2, DSCAM, DSG2, DSG3, DSG4, DTD1, DTD2, DTX3, DTYMK, DUSP28, DUT, DYNLL2, EBI3, ECH1, ECHS1, ECI2, ECM1, EDAR, EFEMP1, EFNA1, EFNA3, EFS, EGFL7, EGFLAM, EGFR, EGLN1, ELANE, ELMO1, ELOA, ENAH, ENDOU, ENG, ENGASE, ENO1, ENO3, ENPEP, ENPP2, ENPP5, ENPP6, ENPP7, ENSA, ENTPD1, ENTPD5, ENTPD6, EPB41, EPHA1, EPHA10, EPHA2, EPHA4, EPHB1, EPHB2, EPHB4, EPHB6, EPS8L2, ERAP1, ERAP2, ERBB2, EREG, ERLEC1, ERN1, ERO1B, ERP44, ESAM, ESD, ESM1, ESS2, ETFA, EVA1C, EVL, F11, F11R, F13B, F2, F2R, F5, F7, FABP1, FABP2, FABP4, FABP5, FABP6, FABP9, FAH, FAHD1, FAIM, FAM151A, FAM162A, FAM171B, FAM177A1, FAM20A, FAM20B, FAM234B, FAM3B, FAM3D, FAP, FAS, FASLG, FASN, FBLN1, FBLN5, FBP1, FBP2, FCAR, FCER2, FCGR2A, FCGR2B, FCGR3B, FCMR, FCN1, FCN2, FCRL1, FCRL2, FCRL3, FCRL4, FCRL6, FCRLB, FER, FES, FETUB, FGF2, FGF21, FGF23, FGF5, FGF7, FGFBP1, FGFBP3, FGFR1, FGFR2, FGFR3, FGG, FGL1, FH, FIS1, FJX1, FKBP1B, FKBP4, FKBP5, FLII, FLRT2, FLRT3, FMOD, FN1, FOLH1, FOLR1, FOLR2, FOXO1, FRZB, FST, FSTL1, FSTL3, FTCD, FUCA1, FUT3, FUT5, FUT8, GAA, GALNT10, GALNT13, GALNT16, GALNT2, GALNT3, GALNT7, GALP, GAS1, GAS6, GATM, GBP1, GC, GCDH, GCKR, GCLM, GCNT1, GDF15, GDNF, GFER, GFRA1, GFRA2, GFRAL, GGH, GGPS1, GGT1, GGT5, GHR, GKN2, GLB1, GLIPR2, GLO1, GLRX, GLRX2, GLRX3, GLT8D2, GLTPD2, GLYAT, GMPR, GMPR2, GNLY, GNMT, GNPDA1, GNPTG, GNRH2, GOLM1, GP2, GP5, GP6, GPA33, GPC1, GPC5, GPC6, GPCPD1, GPD1, GPNMB, GPR37, GPX7, GRAMD1C, GREM1, GRHPR, GRK5, GRN, GRPEL1, GSN, GSR, GSS, GSTA1, GSTA3, GSTO1, GSTP1, GSTT2B, GSTZ1, GUCA2B, GUK1, GXYLT1, GZMA, GZMB, GZMH, GZMK, GZMM, H6PD, HABP4, HADH, HAGH, HAPLN1, HAPLN4, HAVCR1, HAVCR2, HBQ1, HBZ, HCLS1, HDGF, HDGFL3, HDHD2, HDHD3, HEBP1, HEXB, HEXIM2, HGD, HGF, HGFAC, HHIP, HIBCH, HJV, HMBS, HMOX1, HNMT, HOMER2, HP, HPCAL1, HPGDS, HPSE, HRG, HS3ST3B1, HS6ST1, HSD17B14, HSF1, HSP90B1, HSPG2, HTATIP2, HTRA1, HYAL1, HYOU1, ICAM1, ICAM3, ICAM4, ICAM5, IDH1, IDI1, IDI2, IDO1, IDUA, IFI16, IFNAR1, IFNGR1, IFNGR2, IFNL1, IFNLR1, IGDCC4, IGF1R, IGF2R, IGFALS, IGFBP2, IGFBP3, IGFBP5, IGFBP6, IGFBP7, IGFBPL1, IGFLR1, IGLL1, IGLON5, IGSF3, IGSF8, IHH, IL10, IL10RB, IL11RA, IL12B, IL12RB1, IL12RB2, IL15RA, IL16, IL17B, IL17D, IL17RB, IL17RD, IL18, IL18BP, IL18R1, IL18RAP, IL1R1, IL1R2, IL1RAP, IL1RN, IL22RA1, IL22RA2, IL23R, IL27, IL27RA, IL2RA, IL2RB, IL32, IL33, IL33R, IL34, IL36R, IL4R, IL5RA, IL6R, IL6ST, IL7R, IL9, IMPA1, INHBB, INHBC, INPP5B, INSL5, IPCEF1, IQGAP2, IRAG1, IRAK4, IRF3, ISG15, ISLR2, ISOC1, ITGA11, ITGA2, ITGA6, ITGAM, ITGAV, ITGB2, ITGB5, ITGB6, ITGB7, ITIH1, ITIH2, ITIH3, ITIH4, ITLN1, ITPKA, IVD, KAZALD1, KCNAB2, KDR, KEL, KIAA1549L, KIAA2013, KIR2DL4, KIRREL2, KIT, KITLG, KL, KLB, KLK1, KLK10, KLK11, KLK12, KLK13, KLK14, KLK3, KLK4, KLK8, KLRB1, KLRD1, KLRK1, KNG1, KREMEN1, KRT20, KRT5, KYAT3, KYNU, LACTB2, LAG3, LAIR1, LAIR2, LAMA4, LAMC2, LAMP3, LANCL1, LARGE1, LAYN, LBP, LCN1, LCT, LDHA, LDHC, LDLRAP1, LEAP2, LECT2, LEFTY2, LEPR, LGALS1, LGALS2, LGALS3, LGALS3BP, LGALS4, LGALS8, LGALSL, LGMN, LGR4, LIFR, LILRA3, LILRA4, LILRA5, LILRA6, LILRB1, LILRB2, LILRB3, LILRB5, LIMA1, LIPN, LMAN2L, LMNB1, LPA, LPL, LPO, LRIG1, LRIG3, LRP11, LRP12, LRP4, LRP8, LRPAP1, LRRC15, LRRN1, LSAMP, LSP1, LTBP2, LTBP3, LTBR, LTF, LUM, LXN, LY6D, LY75, LY9, LY96, LYAR, LYPD3, LYPD8, LYPLAL1, LYVE1, LYZ, LZIC, MAD1L1, MAGI2, MAN1A2, MAN1C1, MANBA, MANEA, MANF, MANSC1, MANSC4, MAP4K5, MAPK12, MAPK13, MAPK9, MAPRE2, MARCO, MASP1, MATN2, MATN3, MATN4, MAVS, MAX, MBL2, MCAM, MCEE, MCF2L, MCL1, MDGA1, MEGF10, MEGF9, MEP1B, MEPE, MERTK, METAP1, METTL24, MFAP2, MFAP4, MFGE8, MFNG, MGAT1, MGAT2, MGAT4B, MGAT4C, MGLL, MGMT, MGP, MIA, MITD1, MLYCD, MMAB, MME, MMP1, MMP10, MMP12, MMP13, MMP16, MMP19, MMP3, MMP7, MMP8, MMP9, MPHOSPH8, MPI, MPO, MPPED2, MRC1, MRC2, MSMB, MSR1, MSRA, MST1, MSTN, MTHFD2, MTHFS, MTHFSD, MTIF3, MTMR6, MTPAP, MTRF1L, MUC13, MUC16, MX1, MXRA7, MXRA8, MYBPC1, MYDGF, MYOC, MYORG, MYZAP, NAAA, NADK, NAGK, NAGLU, NAGPA, NANS, NAPG, NAXE, NBL1, NBN, NCAM1, NCAM2, NCAN, NCR1, NCS1, NDE1, NDST1, NECTIN2, NECTIN4, NEGR1, NEK7, NELL1, NEO1, NETO1, NFASC, NFKB1, NFKBIE, NFU1, NHEJ1, NID2, NIT2, NLGN1, NLGN2, NMB, NME4, NMNAT1, NMRAL1, NMRK1, NNMT, NOG, NOTUM, NPL, NPNT, NPPA, NPPB, NPTX1, NPTX2, NPTXR, NPW, NQO1, NRP1, NRP2, NRTN, NSF, NSFL1C, NT5C, NT5C2, NT5C3A, NT5C3B, NT5DC3, NT5E, NT5M, NTF3, NTM, NTN1, NTN4, NTRK2, NTRK3, NUB1, NUCB2, NUDCD3, NUDT12, NUDT2, NUDT5, NUDT9, OAF, OAS1, OBP2B, ODAM, OGN, OLFM1, OLFM2, OLFM3, OLFML3, OMG, OSCAR, OSMR, OVCA2, OXT, P4HB, PADI2, PADI4, PAEP, PAG1, PAM, PAMR1, PAPPA, PARP1, PARVA, PATE4, PBLD, PC, PCBD1, PCDH1, PCDH17, PCNP, PCOLCE, PCOLCE2, PCSK1, PCSK2, PCSK7, PCSK9, PCYOX1, PDCD1LG2, PDCD5, PDCD6, PDCD6IP, PDE3A, PDE4A, PDE5A, PDGFC, PDGFD, PDGFRA, PDGFRB, PDIA5, PDK1, PDK2, PDLIM1, PDLIM4, PEAR1, PEBP1, PECR, PENK, PF4, PF4V1, PFKFB2, PFKM, PGF, PGLYRP1, PGLYRP2, PGLYRP3, PGM1, PGM2, PGP, PIANP, PIGR, PIK3AP1, PIK3IP1, PILRA, PILRB, PIP, PIP4K2A, PKLR, PKP2, PLA2G12B, PLA2G15, PLA2G1B, PLA2G2A, PLA2G7, PLA2R1, PLAT, PLAU, PLAUR, PLCG2, PLD3, PLEK, PLEKHA1, PLEKHA7, PLG, PLOD2, PLTP, PLXDC1, PLXDC2, PLXNA1, PLXNA4, PLXNB2, PLXNC1, PLXND1, PMEL, PMM2, PNLIPRP1, PNLIPRP2, PODXL, POFUT1, POFUT3, POGLUT1, POGLUT3, POLI, POLM, POMGNT2, PON1, PON2, PON3, POR, POSTN, PPA1, PPCDC, PPCS, PPFIA1, PPIC, PPID, PPIE, PPIL1, PPP1R14A, PPT1, PRCP, PRDX1, PRDX5, PRDX6, PRELP, PREP, PROK1, PROK2, PROS1, PRPSAP1, PRPSAP2, PRSS2, PRSS22, PRSS27, PRSS3, PRSS57, PRSS8, PRTFDC1, PRTG, PRTN3, PRXL2A, PSAP, PSAPL1, PSG1, PSG3, PSMB1, PSMB4, PSMD9, PSME2, PSMG3, PSRC1, PTGDS, PTGES2, PTGFRN, PTGR1, PTGR3, PTHLH, PTK7, PTN, PTPRF, PTPRJ, PTPRM, PTPRN2, PTPRS, PTPRU, PTS, PTX3, PVALB, PVR, PXDN, PXN, PZP, QDPR, QPCT, QPCTL, QSOX1, QSOX2, RAB1A, RAB21, RAB22A, RAB31, RAB6B, RABGAP1L, RAD1, RALB, RAP1GDS1, RARRES1, RARRES2, RBKS, RBM17, RBP1, RBP2, RBP4, RBP5, RECQL, REG1A, REG1B, REG3A, REG3G, REG4, RELT, REN, RET, RETN, REXO2, RFESD, RGMA, RGMB, RIDA, RIGI, RILP, RMDN1, RNASE1, RNASE2, RNASE3, RNASE4, RNASE6, RNASET2, RNPEP, ROBO1, ROBO2, ROR1, ROR2, RPIA, RPN1, RPS6KA1, RRM1, RRM2B, RSPO1, RSPO3, RTBDN, RTN4IP1, RTN4R, RTP4, RWDD1, S100A14, S100A16, S100A4, SAA2, SAA4, SAMD9L, SAR1A, SARS2, SAT2, SBDS, SCAMP3, SCARA5, SCARB2, SCARF1, SCARF2, SCG3, SCGB1A1, SCGB3A1, SCGB3A2, SCLY, SCO2, SCRN1, SCUBE1, SCUBE3, SDC1, SDCBP2, SDF2, SDF2L1, SDSL, SECTM1, SELE, SELL, SELP, SELPLG, SEMA3C, SEMA3E, SEMA3G, SEMA4A, SEMA4D, SEMA5A, SEMA6A, SEMA6B, SEMA7A, SEPSECS, SERPINA1, SERPINA10, SERPINA12, SERPINA3, SERPINA4, SERPINA5, SERPINA9, SERPINB13, SERPINB5, SERPINB8, SERPINB9, SERPINE1, SERPINE2, SERPINF1, SERPINF2, SERPING1, SERPINH1, SESTD1, SETMAR, SEZ6L, SEZ6L2, SF3B4, SFRP1, SFRP4, SFTPA1, SFTPA2, SFTPB, SFTPD, SGK3, SH3BGRL2, SH3BGRL3, SHANK3, SHBG, SHH, SHMT1, SIAE, SIGLEC10, SIGLEC12, SIGLEC14, SIGLEC5, SIGLEC6, SIGLEC7, SIGLEC9, SIRPA, SIRPB1, SIRPG, SIRT3, SKAP1, SLAMF1, SLAMF6, SLAMF7, SLAMF8, SLC16A1, SLC27A4, SLC39A5, SLITRK1, SLITRK3, SLITRK6, SLPI, SMAP1, SMOC1, SMOC2, SMPD1, SMPDL3A, SNAP29, SNCA, SNCG, SNPH, SNX1, SNX9, SOD1, SOD3, SORCS2, SORD, SORT1, SOST, SPARCL1, SPATA20, SPHK1, SPHK2, SPINK1, SPINK2, SPINK4, SPINK5, SPINK6, SPINK7, SPINT1, SPINT2, SPINT3, SPOCK1, SPOCK2, SPOCK3, SPON1, SPON2, SPRY2, SRA1, SRGN, SRI, SRL, SSC4D, ST3GAL1, ST3GAL6, ST6GAL1, ST8SIA6, STAMBPL1, STARD5, STIM1, STK4, STX16, SULT1A1, SULT1A3, SULT2A1, SUMF2, SV2A, SVEP1, SWAP70, SYK, SYT11, TAC1, TACSTD2, TAFA5, TAGLN, TAGLN2, TAPBPL, TBC1D17, TBC1D23, TBCB, TBCC, TCEA2, TCL1A, TCN1, TDRKH, TEC, TEK, TEPSIN, TES, TESC, TF, TFF1, TFF2, TFF3, TFPI, TFPI2, TFRC, TGFA, TGFB1, TGFBI, TGM2, TGM3, TGM4, THBD, THBS2, THBS4, THG1L, THOP1, THPO, THSD1, THY1, TIE1, TIGIT, TIMD4, TIMP4, TINAGL1, TIRAP, TK2, TLE5, TLR3, TMEM106A, TMEM106B, TMEM132A, TMEM132B, TMEM132C, TMEM132D, TMEM190, TMPRSS15, TMPRSS5, TNC, TNFAIP3, TNFAIP6, TNFAIP8, TNFRSF10A, TNFRSF10B, TNFRSF13B, TNFRSF14, TNFRSF17, TNFRSF19, TNFRSF1A, TNFRSF1B, TNFRSF6B, TNFRSF8, TNFRSF9, TNFSF10, TNFSF11, TNFSF12, TNFSF13, TNFSF14, TNFSF8, TNR, TP53I3, TPM4, TPMT, TPPP3, TPSB2, TPST1, TPST2, TRDMT1, TREM2, TREML2, TRIM3, TRIM5, TRIP10, TSG101, TSTD1, TWSG1, TXNDC15, TXNL4B, TYMP, TYRO3, UBASH3B, UBE2F, UBXN2B, UCMA, UGDH, UGT1A6, ULK3, UMOD, UNC45A, UNC5C, UNC5D, UPP1, UROD, UROS, USP15, UST, VAMP5, VASH1, VASN, VAT1, VAV1, VCAM1, VCAN, VEGFA, VEGFC, VIM, VIT, VMO1, VNN2, VOPP1, VPS26A, VSIR, VSTM1, VSTM2L, VTCN1, VTN, VWA1, VWA2, WARS1, WASF1, WASF3, WFDC1, WFDC2, WFIKKN1, WFIKKN2, WIF1, WWOX, WWP2, XCL1, XCL2, XXYLT1, YWHAB, ZBTB16, ZG16B, ZYX
Column: WJO2-9999-0-s001.xlsx-S1-Proteome_wide_MR_analysis_for_chronic_rhinosinusitis_CRS

Genes (1698): A1BG, A2M, A2ML1, AARSD1, ABHD10, ABLIM3, ACAA1, ACADM, ACADSB, ACADVL, ACAN, ACAT1, ACAT2, ACE, ACOT13, ACOT8, ACOX1, ACP1, ACP5, ACP6, ACVRL1, ACY1, ADA, ADA2, ADAM15, ADAM23, ADAM8, ADAMTS13, ADAMTS15, ADAMTS16, ADAMTS5, ADAMTS8, ADAMTSL1, ADAMTSL2, ADGRB3, ADGRE2, ADGRE5, ADGRF5, ADGRG1, ADH1A, ADH1C, ADH4, ADH5, ADH6, ADH7, ADIPOQ, ADM, ADSS1, AFM, AFP, AGAP2, AGRN, AGRP, AGT, AGXT, AHCY, AHSG, AIF1L, AKR1A1, AKR1B1, AKR1C1, AKR7A2, AKR7A3, AKT3, ALAD, ALCAM, ALDH1A1, ALDH3A1, ALDH6A1, ALDOB, ALDOC, ALKBH3, ALPG, ALPP, AMN, AMY2A, AMY2B, ANG, ANGPT1, ANGPT2, ANGPTL1, ANGPTL2, ANGPTL3, ANGPTL7, ANKRD27, ANPEP, ANTXR2, ANXA11, ANXA2, ANXA4, ANXA5, AOC1, AOC3, AP1G2, AP2A2, APBB1IP, APCS, APMAP, APOA4, APOA5, APOB, APOBEC3G, APOC3, APOE, APOF, APOH, APOL3, APP, APRT, ARB2A, AREG, ARFIP1, ARG1, ARG2, ARHGAP45, ARHGEF25, ARPC1B, ARSA, ARSB, ARSK, ART3, ART4, ASAH2, ASF1A, ASGR1, ASL, ASPH, ASPN, ATOX1, ATP1B2, ATP5IF1, ATRN, ATXN10, ATXN3, AXIN1, AXL, AZGP1, B3GALT6, B3GLCT, B3GNT8, B4GALT1, B4GALT2, B4GALT6, B4GAT1, BAG3, BAIAP2, BANK1, BCAM, BCAN, BCAT2, BCHE, BDH2, BDNF, BET1L, BID, BIN1, BLMH, BLVRB, BMP6, BMPER, BOC, BOLA1, BOLA3, BPHL, BPI, BPIFB1, BPNT2, BRSK2, BSG, BST1, BST2, BTC, BTD, BTNL9, C1QA, C1QC, C1QTNF3, C1QTNF5, C1R, C1RL, C1S, C1orf198, C2CD2L, C3, C4BPA, C5, C6, C7, C8G, C9, CA1, CA10, CA12, CA13, CA3, CA4, CA5A, CA6, CA8, CABLES2, CADM1, CALCA, CALCB, CALCOCO1, CALCOCO2, CAMKK1, CAMP, CANT1, CAPG, CAPN2, CARD9, CASP3, CASP8, CASS4, CAT, CBLN1, CBLN4, CBR1, CBR3, CC2D1A, CCDC126, CCDC80, CCL13, CCL17, CCL2, CCL20, CCL22, CCL24, CCL25, CCL26, CCL27, CCL7, CCL8, CCM2, CCN1, CCN2, CCN3, CCN4, CCNH, CCS, CD109, CD14, CD160, CD163, CD164, CD177, CD1C, CD200, CD200R1, CD207, CD209, CD22, CD244, CD274, CD276, CD28, CD300A, CD300C, CD300E, CD300LF, CD300LG, CD302, CD33, CD38, CD4, CD40, CD46, CD48, CD55, CD58, CD59, CD5L, CD6, CD63, CD68, CD69, CD7, CD72, CD74, CD79B, CD83, CD8A, CDC27, CDCP1, CDH17, CDH2, CDH5, CDH6, CDHR2, CDHR5, CDKN1A, CDNF, CDON, CEACAM5, CEACAM8, CEL, CELA2A, CELA3A, CEMIP2, CEP20, CEP43, CERT1, CES1, CES2, CES3, CETN3, CFD, CFH, CFHR2, CFHR3, CFHR4, CFHR5, CFI, CGREF1, CHAC2, CHAD, CHGA, CHGB, CHI3L1, CHIT1, CHL1, CHMP1A, CHMP2B, CHRD, CHRDL2, CHST15, CHST4, CHST9, CIAPIN1, CINP, CKAP4, CKM, CKMT2, CLEC10A, CLEC11A, CLEC12A, CLEC1A, CLEC1B, CLEC3B, CLEC4A, CLEC4C, CLEC4D, CLEC4G, CLEC6A, CLEC7A, CLIC5, CLIP2, CLN5, CLPS, CLSTN1, CLSTN2, CLUL1, CMBL, CNDP1, CNN1, CNP, CNPY4, CNRIP1, CNTFR, CNTN1, CNTN3, CNTN4, CNTN5, CNTNAP2, COCH, COL10A1, COL15A1, COL18A1, COL2A1, COL4A1, COL6A1, COL6A2, COL6A3, COL9A1, COLEC10, COLEC11, COLEC12, COMP, COMT, CPA1, CPA4, CPB1, CPB2, CPE, CPLX1, CPM, CPN2, CPNE1, CPOX, CPPED1, CPQ, CPVL, CPXM1, CPZ, CR1, CR2, CRABP2, CRACR2A, CRADD, CRAT, CREG1, CRELD1, CRELD2, CRH, CRHBP, CRIP2, CRISP2, CRLF1, CRNN, CROT, CRP, CRTAC1, CRTAM, CRYBB1, CRYGD, CRYZ, CSF1, CSF2RB, CSGALNACT2, CSRP1, CST1, CST2, CST3, CST4, CST5, CST6, CST7, CSTB, CTRB1, CTRC, CTSB, CTSC, CTSD, CTSF, CTSL, CTSO, CTSS, CTSV, CTSZ, CX3CL1, CXADR, CXCL1, CXCL10, CXCL11, CXCL12, CXCL13, CXCL14, CXCL16, CXCL5, CXCL6, CXCL8, CXCL9, CYB5D2, CYTL1, DAPP1, DARS1, DBI, DCBLD2, DCLK1, DCXR, DDC, DDT, DDX19A, DDX19B, DECR1, DECR2, DEF6, DEFA5, DEFB1, DFFA, DKK1, DKK3, DKKL1, DLD, DLK2, DLL1, DNAJB1, DNAJB11, DNAJB12, DNAJB4, DNAJB6, DNAJC10, DNAJC30, DNER, DNMBP, DNPH1, DPEP1, DPEP2, DPP4, DPP6, DPP7, DPT, DPY30, DRAXIN, DSC2, DSCAM, DSG2, DSG3, DSG4, DTD1, DTD2, DTX3, DTYMK, DUSP28, DUT, DYNLL2, EBI3, ECH1, ECHS1, ECI2, ECM1, EDAR, EFEMP1, EFNA1, EFNA3, EFS, EGFL7, EGFLAM, EGFR, EGLN1, ELANE, ELMO1, ELOA, ENAH, ENDOU, ENG, ENGASE, ENO1, ENO3, ENPEP, ENPP2, ENPP5, ENPP6, ENPP7, ENSA, ENTPD1, ENTPD5, ENTPD6, EPB41, EPHA1, EPHA10, EPHA2, EPHA4, EPHB1, EPHB2, EPHB4, EPHB6, EPS8L2, ERAP1, ERAP2, ERBB2, EREG, ERLEC1, ERN1, ERO1B, ERP44, ESAM, ESD, ESM1, ESS2, ETFA, EVA1C, EVL, F11, F11R, F13B, F2, F2R, F5, F7, FABP1, FABP2, FABP4, FABP5, FABP6, FABP9, FAH, FAHD1, FAIM, FAM151A, FAM162A, FAM171B, FAM177A1, FAM20A, FAM20B, FAM234B, FAM3B, FAM3D, FAP, FAS, FASLG, FASN, FBLN1, FBLN5, FBP1, FBP2, FCAR, FCER2, FCGR2A, FCGR2B, FCGR3B, FCMR, FCN1, FCN2, FCRL1, FCRL2, FCRL3, FCRL4, FCRL6, FCRLB, FER, FES, FETUB, FGF2, FGF21, FGF23, FGF5, FGF7, FGFBP1, FGFBP3, FGFR1, FGFR2, FGFR3, FGG, FGL1, FH, FIS1, FJX1, FKBP1B, FKBP4, FKBP5, FLII, FLRT2, FLRT3, FMOD, FN1, FOLH1, FOLR1, FOLR2, FOXO1, FRZB, FST, FSTL1, FSTL3, FTCD, FUCA1, FUT3, FUT5, FUT8, GAA, GALNT10, GALNT13, GALNT16, GALNT2, GALNT3, GALNT7, GALP, GAS1, GAS6, GATM, GBP1, GC, GCDH, GCKR, GCLM, GCNT1, GDF15, GDNF, GFER, GFRA1, GFRA2, GFRAL, GGH, GGPS1, GGT1, GGT5, GHR, GKN2, GLB1, GLIPR2, GLO1, GLRX, GLRX2, GLRX3, GLT8D2, GLTPD2, GLYAT, GMPR, GMPR2, GNLY, GNMT, GNPDA1, GNPTG, GNRH2, GOLM1, GP2, GP5, GP6, GPA33, GPC1, GPC5, GPC6, GPCPD1, GPD1, GPNMB, GPR37, GPX7, GRAMD1C, GREM1, GRHPR, GRK5, GRN, GRPEL1, GSN, GSR, GSS, GSTA1, GSTA3, GSTO1, GSTP1, GSTT2B, GSTZ1, GUCA2B, GUK1, GXYLT1, GZMA, GZMB, GZMH, GZMK, GZMM, H6PD, HABP4, HADH, HAGH, HAPLN1, HAPLN4, HAVCR1, HAVCR2, HBQ1, HBZ, HCLS1, HDGF, HDGFL3, HDHD2, HDHD3, HEBP1, HEXB, HEXIM2, HGD, HGF, HGFAC, HHIP, HIBCH, HJV, HMBS, HMOX1, HNMT, HOMER2, HP, HPCAL1, HPGDS, HPSE, HRG, HS3ST3B1, HS6ST1, HSD17B14, HSF1, HSP90B1, HSPG2, HTATIP2, HTRA1, HYAL1, HYOU1, ICAM1, ICAM3, ICAM4, ICAM5, IDH1, IDI1, IDI2, IDO1, IDUA, IFI16, IFNAR1, IFNGR1, IFNGR2, IFNL1, IFNLR1, IGDCC4, IGF1R, IGF2R, IGFALS, IGFBP2, IGFBP3, IGFBP5, IGFBP6, IGFBP7, IGFBPL1, IGFLR1, IGLL1, IGLON5, IGSF3, IGSF8, IHH, IL10, IL10RB, IL11RA, IL12B, IL12RB1, IL12RB2, IL15RA, IL16, IL17B, IL17D, IL17RB, IL17RD, IL18, IL18BP, IL18R1, IL18RAP, IL1R1, IL1R2, IL1RAP, IL1RN, IL22RA1, IL22RA2, IL23R, IL27, IL27RA, IL2RA, IL2RB, IL32, IL33, IL33R, IL34, IL36R, IL4R, IL5RA, IL6R, IL6ST, IL7R, IL9, IMPA1, INHBB, INHBC, INPP5B, INSL5, IPCEF1, IQGAP2, IRAG1, IRAK4, IRF3, ISG15, ISLR2, ISOC1, ITGA11, ITGA2, ITGA6, ITGAM, ITGAV, ITGB2, ITGB5, ITGB6, ITGB7, ITIH1, ITIH2, ITIH3, ITIH4, ITLN1, ITPKA, IVD, KAZALD1, KCNAB2, KDR, KEL, KIAA1549L, KIAA2013, KIR2DL4, KIRREL2, KIT, KITLG, KL, KLB, KLK1, KLK10, KLK11, KLK12, KLK13, KLK14, KLK3, KLK4, KLK8, KLRB1, KLRD1, KLRK1, KNG1, KREMEN1, KRT20, KRT5, KYAT3, KYNU, LACTB2, LAG3, LAIR1, LAIR2, LAMA4, LAMC2, LAMP3, LANCL1, LARGE1, LAYN, LBP, LCN1, LCT, LDHA, LDHC, LDLRAP1, LEAP2, LECT2, LEFTY2, LEPR, LGALS1, LGALS2, LGALS3, LGALS3BP, LGALS4, LGALS8, LGALSL, LGMN, LGR4, LIFR, LILRA3, LILRA4, LILRA5, LILRA6, LILRB1, LILRB2, LILRB3, LILRB5, LIMA1, LIPN, LMAN2L, LMNB1, LPA, LPL, LPO, LRIG1, LRIG3, LRP11, LRP12, LRP4, LRP8, LRPAP1, LRRC15, LRRN1, LSAMP, LSP1, LTBP2, LTBP3, LTBR, LTF, LUM, LXN, LY6D, LY75, LY9, LY96, LYAR, LYPD3, LYPD8, LYPLAL1, LYVE1, LYZ, LZIC, MAD1L1, MAGI2, MAN1A2, MAN1C1, MANBA, MANEA, MANF, MANSC1, MANSC4, MAP4K5, MAPK12, MAPK13, MAPK9, MAPRE2, MARCO, MASP1, MATN2, MATN3, MATN4, MAVS, MAX, MBL2, MCAM, MCEE, MCF2L, MCL1, MDGA1, MEGF10, MEGF9, MEP1B, MEPE, MERTK, METAP1, METTL24, MFAP2, MFAP4, MFGE8, MFNG, MGAT1, MGAT2, MGAT4B, MGAT4C, MGLL, MGMT, MGP, MIA, MITD1, MLYCD, MMAB, MME, MMP1, MMP10, MMP12, MMP13, MMP16, MMP19, MMP3, MMP7, MMP8, MMP9, MPHOSPH8, MPI, MPO, MPPED2, MRC1, MRC2, MSR1, MSRA, MST1, MSTN, MTHFD2, MTHFS, MTHFSD, MTIF3, MTMR6, MTPAP, MTRF1L, MUC13, MUC16, MX1, MXRA7, MXRA8, MYBPC1, MYDGF, MYOC, MYORG, MYZAP, NAAA, NADK, NAGK, NAGLU, NAGPA, NANS, NAPG, NAXE, NBL1, NBN, NCAM1, NCAM2, NCAN, NCR1, NCS1, NDE1, NDST1, NECTIN2, NECTIN4, NEGR1, NEK7, NELL1, NEO1, NETO1, NFASC, NFKB1, NFKBIE, NFU1, NHEJ1, NID2, NIT2, NLGN1, NLGN2, NMB, NME4, NMNAT1, NMRAL1, NMRK1, NNMT, NOG, NOTUM, NPL, NPNT, NPPA, NPPB, NPTX1, NPTX2, NPTXR, NPW, NQO1, NRP1, NRP2, NRTN, NSF, NSFL1C, NT5C, NT5C2, NT5C3A, NT5C3B, NT5DC3, NT5E, NT5M, NTF3, NTM, NTN1, NTN4, NTRK2, NTRK3, NUB1, NUCB2, NUDCD3, NUDT12, NUDT2, NUDT5, NUDT9, OAF, OAS1, OBP2B, ODAM, OGN, OLFM1, OLFM2, OLFM3, OLFML3, OMG, OSCAR, OSMR, OVCA2, OXT, P4HB, PADI2, PADI4, PAEP, PAG1, PAM, PAMR1, PAPPA, PARP1, PARVA, PATE4, PBLD, PC, PCBD1, PCDH1, PCDH17, PCNP, PCOLCE, PCOLCE2, PCSK1, PCSK2, PCSK7, PCSK9, PCYOX1, PDCD1LG2, PDCD5, PDCD6, PDCD6IP, PDE3A, PDE4A, PDE5A, PDGFC, PDGFD, PDGFRA, PDGFRB, PDIA5, PDK1, PDK2, PDLIM1, PDLIM4, PEAR1, PEBP1, PECR, PENK, PF4, PF4V1, PFKFB2, PFKM, PGF, PGLYRP1, PGLYRP2, PGLYRP3, PGM1, PGM2, PGP, PIANP, PIGR, PIK3AP1, PIK3IP1, PILRA, PILRB, PIP, PIP4K2A, PKLR, PKP2, PLA2G12B, PLA2G15, PLA2G1B, PLA2G2A, PLA2G7, PLA2R1, PLAT, PLAU, PLAUR, PLCG2, PLD3, PLEK, PLEKHA1, PLEKHA7, PLG, PLOD2, PLTP, PLXDC1, PLXDC2, PLXNA1, PLXNA4, PLXNB2, PLXNC1, PLXND1, PMEL, PMM2, PNLIPRP1, PNLIPRP2, PODXL, POFUT1, POFUT3, POGLUT1, POGLUT3, POLI, POLM, POMGNT2, PON1, PON2, PON3, POR, POSTN, PPA1, PPCDC, PPCS, PPFIA1, PPIC, PPID, PPIE, PPIL1, PPP1R14A, PPT1, PRCP, PRDX1, PRDX5, PRDX6, PRELP, PREP, PROK1, PROK2, PROS1, PRPSAP1, PRPSAP2, PRSS2, PRSS22, PRSS27, PRSS3, PRSS57, PRSS8, PRTFDC1, PRTG, PRTN3, PRXL2A, PSAP, PSAPL1, PSG1, PSG3, PSMB1, PSMB4, PSMD9, PSME2, PSMG3, PSRC1, PTGDS, PTGES2, PTGFRN, PTGR1, PTGR3, PTHLH, PTK7, PTN, PTPRF, PTPRJ, PTPRM, PTPRN2, PTPRS, PTPRU, PTS, PTX3, PVALB, PVR, PXDN, PXN, PZP, QDPR, QPCT, QPCTL, QSOX1, QSOX2, RAB1A, RAB21, RAB22A, RAB31, RAB6B, RABGAP1L, RAD1, RALB, RAP1GDS1, RARRES1, RARRES2, RBKS, RBM17, RBP1, RBP2, RBP4, RBP5, RECQL, REG1A, REG1B, REG3A, REG3G, REG4, RELT, REN, RET, RETN, REXO2, RFESD, RGMA, RGMB, RIDA, RIGI, RILP, RMDN1, RNASE1, RNASE2, RNASE3, RNASE4, RNASE6, RNASET2, RNPEP, ROBO1, ROBO2, ROR1, ROR2, RPIA, RPN1, RPS6KA1, RRM1, RRM2B, RSPO1, RSPO3, RTBDN, RTN4IP1, RTN4R, RTP4, RWDD1, S100A14, S100A16, S100A4, SAA2, SAA4, SAMD9L, SAR1A, SARS2, SAT2, SBDS, SCAMP3, SCARA5, SCARB2, SCARF1, SCARF2, SCG3, SCGB1A1, SCGB3A1, SCGB3A2, SCLY, SCO2, SCRN1, SCUBE1, SCUBE3, SDC1, SDCBP2, SDF2, SDF2L1, SDSL, SECTM1, SELE, SELL, SELP, SELPLG, SEMA3C, SEMA3E, SEMA3G, SEMA4A, SEMA4D, SEMA5A, SEMA6A, SEMA6B, SEMA7A, SEPSECS, SERPINA1, SERPINA10, SERPINA12, SERPINA3, SERPINA4, SERPINA5, SERPINA9, SERPINB13, SERPINB5, SERPINB8, SERPINB9, SERPINE1, SERPINE2, SERPINF1, SERPINF2, SERPING1, SERPINH1, SESTD1, SETMAR, SEZ6L, SEZ6L2, SF3B4, SFRP1, SFRP4, SFTPA1, SFTPA2, SFTPB, SFTPD, SGK3, SH3BGRL2, SH3BGRL3, SHANK3, SHBG, SHH, SHMT1, SIAE, SIGLEC10, SIGLEC12, SIGLEC14, SIGLEC5, SIGLEC6, SIGLEC7, SIGLEC9, SIRPA, SIRPB1, SIRPG, SIRT3, SKAP1, SLAMF1, SLAMF6, SLAMF7, SLAMF8, SLC16A1, SLC27A4, SLC39A5, SLITRK1, SLITRK3, SLITRK6, SLPI, SMAP1, SMOC1, SMOC2, SMPD1, SMPDL3A, SNAP29, SNCA, SNCG, SNPH, SNX1, SNX9, SOD1, SOD3, SORCS2, SORD, SORT1, SOST, SPARCL1, SPATA20, SPHK1, SPHK2, SPINK1, SPINK2, SPINK4, SPINK5, SPINK6, SPINK7, SPINT1, SPINT2, SPINT3, SPOCK1, SPOCK2, SPOCK3, SPON1, SPON2, SPRY2, SRA1, SRGN, SRI, SRL, SSC4D, ST3GAL1, ST3GAL6, ST6GAL1, ST8SIA6, STAMBPL1, STARD5, STIM1, STK4, STX16, SULT1A1, SULT1A3, SULT2A1, SUMF2, SV2A, SVEP1, SWAP70, SYK, SYT11, TAC1, TACSTD2, TAFA5, TAGLN, TAGLN2, TAPBPL, TBC1D17, TBC1D23, TBCB, TBCC, TCEA2, TCL1A, TCN1, TDRKH, TEC, TEK, TEPSIN, TES, TESC, TF, TFF1, TFF2, TFF3, TFPI, TFPI2, TFRC, TGFA, TGFB1, TGFBI, TGM2, TGM3, TGM4, THBD, THBS2, THBS4, THG1L, THOP1, THPO, THSD1, THY1, TIE1, TIGIT, TIMD4, TIMP4, TINAGL1, TIRAP, TK2, TLE5, TLR3, TMEM106A, TMEM106B, TMEM132A, TMEM132B, TMEM132C, TMEM132D, TMEM190, TMPRSS15, TMPRSS5, TNC, TNFAIP3, TNFAIP6, TNFAIP8, TNFRSF10A, TNFRSF10B, TNFRSF13B, TNFRSF14, TNFRSF17, TNFRSF19, TNFRSF1A, TNFRSF1B, TNFRSF6B, TNFRSF8, TNFRSF9, TNFSF10, TNFSF11, TNFSF12, TNFSF13, TNFSF14, TNFSF8, TNR, TP53I3, TPM4, TPMT, TPPP3, TPSB2, TPST1, TPST2, TRDMT1, TREM2, TREML2, TRIM3, TRIM5, TRIP10, TSG101, TSTD1, TWSG1, TXNDC15, TXNL4B, TYMP, TYRO3, UBASH3B, UBE2F, UBXN2B, UCMA, UGDH, UGT1A6, ULK3, UMOD, UNC45A, UNC5C, UNC5D, UPP1, UROD, UROS, USP15, UST, VAMP5, VASH1, VASN, VAT1, VAV1, VCAM1, VCAN, VEGFA, VEGFC, VIM, VIT, VMO1, VNN2, VOPP1, VPS26A, VSIR, VSTM1, VSTM2L, VTCN1, VTN, VWA1, VWA2, WARS1, WASF1, WASF3, WFDC1, WFDC2, WFIKKN1, WFIKKN2, WIF1, WWOX, WWP2, XCL1, XCL2, XXYLT1, YWHAB, ZBTB16, ZG16B, ZYX
Column: WJO2-9999-0-s001.xlsx-S2-Proteome_wide_MR_analysis_for_nasal_polyp_NP

Paper: PMC13398891 (part 1 of 2)
